Paper: PMC4080519
Gene lists read by software from the paper's tables and supplementary files (Rummagene). Names were converted to human gene symbols, whatever the organism studied; row order is not kept.

Column: ehp.1307480.s001.pdf-1-Symbol
Caption: Click here for additional data file
Genes (18): HNRNPUL1 GPR15 AKT3 ITGA2B ALPP CNTNAP2 GNG12 PRRT1 PTPN6 F2RL3 KLRD1 NHERF2 ICOS CBFB GAS7 GP5 LRRN3 MLLT11

Column: ehp.1307480.s001.pdf-2-Gene; ehp.1307480.s001.pdf-3-Gene
Caption: Click here for additional data file
Genes (8): F2RL3 AKT3 CBFB CNTNAP2 GNG12 GPR15 PTPN6 LRRN3

Column: ehp.1307480.s001.pdf-4-Gene; ehp.1307480.s001.pdf-5-Gene
Caption: Click here for additional data file
Genes (11): AKT3 GPR15 PTPN6 CNTNAP2 CBFB LRRN3 F2RL3 AHRR GNG12 YAP1 CPOX

Column: ehp.1307480.s001.pdf-6-Gene
Caption: Click here for additional data file
Genes (8): NCAPD3 GPR15 TM4SF19 CNTNAP2 LRRN3 F2RL3 AHRR ARHGAP25

Column: ehp.1307480.s001.pdf-7-Gene
Caption: Click here for additional data file
Genes (19): CEBPE LIM2 ZNF384 LRRC32 POU3F1 ADHFE1 GPR25 SLAMF1 OR2B6 HNRNPUL1 NCBP1 MYLK FNDC8 FASLG APBA2 TIPARP ABTB1 SPATA12 AKT3

Column: ehp.1307480.s001.pdf-8-Gene
Caption: Click here for additional data file
Genes (9): NOS1AP SGIP1 GNG12 HIVEP3 GFI1 TMEM51 AVPR1B SKI CAPZB

Column: ehp.1307480.s001.pdf-9-Gene
Caption: Click here for additional data file
Genes (11): CSRNP1 NRROS GALNT7 GPX1 EFCC1 ZNF385D CPOX ALPP NFE2L2 CACNA1D ANXA4

Column: ehp.1307480.s001.pdf-10-Gene
Caption: Click here for additional data file
Genes (7): POLK SMIM3 AHRR HTT SERINC5 PDZD2 PPARGC1B

Column: ehp.1307480.s001.pdf-11-Gene
Caption: Click here for additional data file
Genes (8): MTURN TIAM2 CDKN1A VARS1 MYO1G CNTNAP2 GNA12 INTS1

Column: ehp.1307480.s001.pdf-12-Gene
Caption: Click here for additional data file
Genes (12): PRSS23 NAV2 XKR6 ZC3H3 EEIG1 SORBS1 JAML PTGDR2 LRP5 PTK2 ARRB1 ARID5B

Column: ehp.1307480.s001.pdf-13-Gene
Caption: Click here for additional data file
Genes (14): SLC43A3 INF2 NFE2 RAD52 GPR68 ITPK1 PCDH9 PRSS23 HNRNPA1 RASA3 MCF2L MIDEAS TECPR2 ZFYVE21

Column: ehp.1307480.s001.pdf-14-Gene
Caption: Click here for additional data file
Genes (14): PHOSPHO1 EPB41L3 ITGAL HIC1 HAP1 SEMA7A EDC3 ADCY9 ANPEP RARA ITGA2B TRIM69 STXBP4 ARMC7

Column: ehp.1307480.s001.pdf-15-Gene
Caption: Click here for additional data file
Genes (11): NCF4 ADARB1 ETS2 ATP9A LINGO3 CRTC1 MOB3A CPAMD8 LGALS7B RPS5 MAG
